Paper: PMC7216667
Gene lists read by software from the paper's tables and supplementary files (Rummagene). Names were converted to human gene symbols, whatever the organism studied; row order is not kept.

Column: 13058_2020_1279_MOESM1_ESM.xlsx-Supp_T2-Nanostring_Custom_Codeset_Gene_Panel_n_69
Caption: Sixty-two breast tissue samples were obtained from adolescent girls and young women aged **1**  Additional file 1: Table S1. Demographics associated with each sample, the source of the tissue (Boston Children’s Hospital, Baystate Medical Center, or the Cooperative Human Tissue Network), and the CIBERSORT-estimated fraction of adipocytes in each sample. Red indicates higher proportion of adipocytes and blue indicates lower proportion of adipocytes. Hisp = Hispanic, Cau = Caucasian, AA = African American. Table S2. Nanostring custom codeset panel of 69 genes. Table S3. Datasets utilized in the CIBERSORT deconvolution analysis. Table S4. Demographic characteristics and sample IDs for GTEx adult breast tissue and adult subcutaneous adipose tissue samples used in comparisons with ADOL RNA-seq data. Table S5. Mouse, rat, and macaque datasets used in cross-species comparisons and presented in Fig. 2. Table S6. List of genes (n=43) with high expression (in top 500) in breast tissue samples from ADOL, adult women, mouse, rat, and macaque. Table S7. Genes differentially expressed in OB compared with NOB ADOL breast tissue samples. Table S8. Upstream regulators identified by IPA with absolute Z-scores >1. Regulators mentioned in main text are in bold. Red - inflammatory, blue - estrogen signaling, purple - growth factors
Genes (68): ACTA2 ADAM12 ADAM17 ADAM9 ADIPOQ AR AREG CDK18 CDKN3 CTNNB1 CYP19A1 CYP27A1 CYP7B1 EGF EGFR EPCAM ERBB2 ERBB3 ERBB4 EREG ESR1 ESR2 FGF10 FGF7 FGFR2 GH1 GHR GPER1 HGF HSD17B1 HSD17B2 HSD17B7 IGF1 IGF1R IGF2 IL6ST JAK2 KRT18 LEP LIF LIFR MMP14 NCOA1 NCOA2 NCOA3 NGFR NR3C1 NRG1 OSM OSMR PGR PRL PRLR PTHLH RHBDF2 STAT5A STAT5B STS TGFA TIMP1 TIMP3 TIMP4 TNF VDR VIM WNT1 WNT6 WNT7B

Column: 13058_2020_1279_MOESM1_ESM.xlsx-Supp_T6-Genes_with_high_expression_in_top_500_in_adolescents_adults_rat_mouse_and_macaque
Genes (43): ACTB AHNAK APOE B2M CD81 COL1A1 COL1A2 COL3A1 COX8A CST3 DCN DDX5 EEF2 FTH1 FTL HSPA8 IGFBP7 LUM MMP2 MYH9 P4HB PABPC1 PSAP RPL23 RPL23A RPL3 RPL34 RPL35 RPL35A RPL6 RPL7A RPL8 RPS18 RPS20 RPS21 RPS25 RPS27A RPS28 RPS5 TIMP2 TPT1 TUBB XBP1

Column: 13058_2020_1279_MOESM1_ESM.xlsx-SuppT7-Genes_differentially_expressed_in_overweight_obese_compared_with_non-overweight_obese_subjects
Genes (69): ADAP2 ADGRB3 AIRE ALOX15 ARMC3 BCAT1 CCIN CCL18 CD163 CD209 CD248 CD4 CDKN2B CILP CLEC10A CPB1 CYP4Z1 DHRS2 F13A1 FBN1 FCGR2B FCN2 FGFBP2 FMNL1 FN1 FSTL1 GFRA2 HMGCS2 ITIH5 KCNAB2 LAMA4 LGI2 LGMN LILRA6 LILRB2 LILRB3 LILRB5 LMX1A MARCO MFAP5 MOCS1 MPP2 MS4A4A MSR1 MUCL1 NCF2 NLRP9 NPL NTRK3 NXF3 PDE4DIP PLEKHO2 RASSF2 SCN9A SIGLEC1 SLC11A1 SLC22A12 SLC27A2 SPI1 SRARP STAB1 STS TEX101 TSPAN13 USP6 WDPCP ZNF613 ZNHIT3 ZSCAN26

Column: 13058_2020_Article_1279.nxml--Activated
Caption: patients, our dataset of DEGs in breast tissue predicted inhibition of adiponectin (Z-score − **1**)  Upstream regulators identified by IPA having absolute Z-scores > 1 and predicted to be activated or inhibited in OB compared with NOB ADOL tissue samplesForskolinAKT1ESR1IL6CSF2TGFB1TretinoinSPIBpoly rI:rC-RNAHGFTgf betaPGRERBB3
Genes (9): CCR2 CSF1 IL10 IL10RA IL4 MAFB TCF4 TGM2 USP22

Column: 13058_2020_Article_1279.nxml--Inhibited
Genes (9): AKT1 CSF2 ERBB3 ESR1 HGF IL6 PGR SPIB TGFB1
